Paper: PMC12249793
Gene lists read by software from the paper's tables and supplementary files (Rummagene). Names were converted to human gene symbols, whatever the organism studied; row order is not kept.

Column: ijms-26-06483.nxml-Table_2-Category
Genes (12): BRAF, CHD8, CORO1A, GRIN2B, HRAS, MAPK3, NRXN1, PDE4D, PRKCB, PTEN, SHANK2, ULK2
